Gene lists read by software from the paper's tables and supplementary files (Rummagene). Names were converted to human gene symbols, whatever the organism studied; row order is not kept.

Genes (281): TMEM203, AKTIP, MYH10, CHRNA1, SLC17A3, ATP6V0A2, ATP12A, PLA2G4A, ERBB2, MYH9, GTSE1, MAGEA11, LPL, ENG, OR7E24, ZYX, AAAS, GOLGA4, SOX30, BCL2, GOLPH3, SGK2, PLXDC1, AGT, KCNN4, DDX20, PTK2, IRAK4, KLHL32, RPL13A, OXT, DBF4B, EEF2, SF3B6, MFF, PDCD4, LRSAM1, RYR2, NAPSA, VAX2, PYGO2, HDHD2, TNKS2, TAP2, CD81, CNOT12, RBM27, SH3GL2, ANAPC10, PRLH, CTNNA1, SERGEF, SERP1, LCAT, SOX6, OXTR, ADAMTS2, NUDT16, TMEM107, IL4R, PGM5, HSP90B1, SLCO2B1, EGF, TMEM201, MRPL9, RC3H2, MAFB, PIK3R2, IRF6, GNB3, GAN, NDUFS4, SWSAP1, UBE2D1, CAVIN2, PPIP5K1, PTK7, FOXC1, TNNI3, EPX, RPL23A, FOXE1, CDC16, FYB1, SHH, HP, LEF1, ALKBH3, HCN1, ATM, HES7, PCNA, RNF139, IST1, KANK1, MBNL3, RBPJ, PARP10, PSMA3, VIPAS39, TRPM4, EPHB1, CAMSAP1, OR5AU1, MOB4, RAC1, JAM3, SYT10, PTGS2, RPGRIP1L, GRIK5, OXCT1, VPS53, GDNF, TAF7, BRCC3, CCDC78, IRF5, SIX3, NPY2R, IL12A, OR5B3, DVL3, NEURL1, PPFIA2, ODAD2, WDR48, PAN2, CPNE1, BDKRB2, TFAP2A, TEX14, B3GNT5, ACO1, RPS4X, OSBPL2, SPAG5, PIK3CA, IPO7, CTCFL, LPAR6, ALB, SEC61G, HNRNPK, GLIS2, SLC24A4, TPCN2, CD27, PPARG, RAB11A, MAPK14, MGA, PSMD9, ARHGAP35, MMP9, DNAH1, RHOA, RUVBL1, ACTN2, KCNS2, MS4A1, HIF1A, RPS5, OR10AG1, OPHN1, PDIA5, SS18, HOXB1, EBI3, DHX9, PRL, SLC9A7, CARF, PAX7, IL1R2, TAF1, POLR2F, TMED3, VEGFB, RSL24D1, BBS2, ROR2, SOX14, EXOC7, STIM2, GPC3, IL22, BCOR, TRIB2, ZMYND11, CAST, NCALD, DNAAF6, CDC34, PRODH2, PTPRK, MSTN, MMP15, ROCK2, MEN1, HAUS5, PLAGL1, SPATA19, PLXNB3, AP3B1, CCL21, SRR, CCL15, PSMB8, SYT1, SYTL1, CLDN5, CUL5, TCAF1, UBOX5, ADRB2, CCDC66, CD300LD, VPS4B, RPS6KA3, TAF1L, MAJIN, SCAMP5, TNFRSF11A, MRPS5, KCNIP2, CASP8, TEX15, URB2, KIF13B, CLTC, STAT5B, OR1A2, MICALL2, CCL5, PRKCQ, TWSG1, SEMA4B, PTK6, TBK1, ST3GAL1, NRAS, LDLR, TNFRSF12A, KDM1A, CHRNA3, CYP4F8, IFNGR2, H2AX, ST3GAL2, CBX4, AMIGO1, PTDSS2, CD3E, F2RL3, RPL35, SDR16C5, AGTR2, PTRH1, THEMIS, HERC2, KLK8, TRIL, FKBP1B, FIGNL1, ZNF431, DMBT1, ACADVL, CSRNP1, NTRK1, PTPN6, EFCAB3, GRIN2C, CNGB3, RBM25, CLCN7, GRIN3B, OR5M3, ERI2, STATH
Column: pone.0200003.s006.txt--Unnamed_546

Genes (284): USH1C, MIS18A, OR9K2, AXL, HDDC3, NOC2L, SPN, TRMT6, DBH, ACACA, RNF8, IRF3, ZC4H2, LRWD1, AARS1, KDELR2, SGPP2, ATF5, PLPPR4, HOXA9, LY9, HIF1A, H2BC12L, PPARGC1B, MT3, ACAA1, H2AC13, ADORA2B, PRKN, PHB1, EGF, CTSC, NECTIN2, PTK6, MLIP, HCK, HEYL, TRIM33, DIDO1, PTPRA, XPO1, DCN, HLA-DRB3, KCNJ4, RPLP0, MARCKS, PBRM1, NET1, KRAS, IGF1, SUN1, PKD2, INTS6, CAD, SUGP1, ESR2, SERPINB10, NPAT, HSD17B10, OPRD1, SEMA6D, CRTC2, POU4F3, SDCBP, PLCB4, UBE2B, ECRG4, PACSIN1, SLC11A2, CCN1, TRAPPC10, MTMR1, ATP11B, RPL19, WRN, PRKCA, KLF5, MACF1, IQGAP2, FASTKD3, ZNF552, CUL4A, PYGO1, NGFR, SEC23A, NCOA4, TSFM, IPO5, FSHR, AQP6, ATP2A3, PML, TAS2R7, NCK1, LRSAM1, PAK5, STK36, OR10G4, EXOC6B, PASK, S100A1, LEMD2, SH3RF1, PRLR, NANOS3, UBE2D3, CLCN4, TP63, POP7, FOXC1, RPL10, LZTS1, PKD1, TAMALIN, ATG16L1, BCAP31, PSAPL1, HGF, IQGAP1, AGT, ASB1, ZDHHC8, DNAJA1, ITGA1, RPS19, CXCR3, OSMR, TCTN3, ELF3, TAF7, LTBR, B2M, CREB3L1, FADD, GGT5, GPAM, ZNF837, PSMD7, HNF4A, PROM1, HSPD1, RASSF5, GMCL2, ERCC6, RAD50, RAD52, SYTL4, ABL1, BTG2, SASH3, CPNE6, TCEAL2, DDR1, WNT11, TTPA, PARP1, TAAR8, LONRF3, BTK, GLUD2, PLXNB2, SET, ANK3, ADORA1, PIK3R5, MRPS21, SEMA5A, IRF2, HOPX, XPC, CELSR3, CBX4, FOXA2, PLPP1, DHODH, IFNA6, SMARCA4, MYCBP2, ADRA1B, TOR2A, CACNA1A, YOD1, SPMIP6, ARNT, TRIP12, TSG101, ITGB1BP1, STAT3, GPC2, CETN2, SLC19A2, GPR141, BAIAP2, HELQ, LRRTM1, TBC1D10B, THSD4, HBEGF, TRIP11, SRP68, FLRT2, TRMT1, TACR3, ATP10D, TOMM7, DYNLT1, LSS, POLA1, SEMA3B, TRIB3, CDK5R1, CTDNEP1, P2RY2, NCAPD3, BMP5, ICAM4, ATP5F1E, ANGPTL4, RASGRP4, DDIT3, MTCH1, DRD2, PAQR8, FUT8, RBPJ, SLC6A17, VPS26B, SCN5A, ACVR1B, PMEPA1, NF1, C5, P2RY1, DZIP1, CHFR, INPP5J, NR2E1, SPRED2, BLM, JCHAIN, OR4C11, CDK8, ANGPTL3, CHST12, KMT2A, B4GALT4, LPAR3, CARMIL1, SIRT1, TMEM165, PRAMEF15, CDC20B, USP47, RLN2, PSMG2, NME8, IL12RB2, PTPN22, GOPC, HTR1A, S1PR1, SACM1L, PIGW, SBDS, SLC26A6, MAP3K1, TIMM17A, VDR, NRBP2, HDAC6, TRPC7, SRPK3, PGF, ATP5MC2, MAN2A1, OR11H12, POLR3E, SACK1H, P3H1, ICAM1, MED1, VPS11, FKBP1A, PELI1
Column: pone.0200003.s006.txt--Unnamed_547

Genes (285): FARP1, KCNA4, HOXB7, STX7, TXNRD1, CD34, RANBP1, APOD, KIF7, ITGB1, AGO1, PSEN2, TTC7A, PRKRA, FLRT3, NDP, EEF1D, DMBX1, ZNF358, PER1, SOD1, OTUD3, PRPF19, STX8, SGO1, ASPG, NPR1, OLFM1, NOX1, SLC8A1, MRGPRF, SGSM3, CDHR1, CYP27B1, CALM1, TERT, ZNF268, ANKIB1, SEL1L, TMEM63C, MIXL1, ATP13A5, KCNA3, OR1A1, RIGI, GLS, KPLCE, RHOH, SERPINA3, CH25H, PLD1, BMERB1, TRIML2, NDUFV2, RAB11A, CTCF, GRIA2, ATP6V1B1, PDE6G, RAB3C, KDM2B, ABCB9, UGT1A9, TTK, ASTN2, SPICE1, FAM161A, PDE5A, TGFB2, HADHB, LBR, TBC1D21, EML1, CALM3, MSX1, SOX9, SYNCRIP, CRTAM, PTPN2, HMGCR, ATAT1, ARHGEF6, REST, PPARD, CARMIL2, ASXL1, RIMS2, NPFF, YTHDC1, CPT2, SCN10A, PRNP, RAB3D, WIPI1, GABBR1, HAND1, SLC39A7, PCP4, INPP5D, TAS2R8, HAX1, NFIB, EIF4E, KCNIP3, PSMB7, ASAH1, EDN2, GRN, MRGPRG, VAX2, ETFDH, SLC17A2, GAK, PTPMT1, NALCN, GUCA1C, LPL, GOLGA4, BAX, SDC1, IFNAR2, SP6, EFNA2, CBFA2T2, CHPT1, ZEB1, TLR9, RPL38, COMT, H3C13, KLHL8, RAB40A, STMN3, FBXO11, OSBP, MYBPC1, CD40LG, DIMT1, PSMA2, RAPGEF1, ATP5MJ, CAPZA3, FSHR, GOLPH3, PLCL2, CMTM7, BCL2L12, ABCB4, ZNF655, RDX, AKT1, CD40, CYP1A2, ANXA5, PIN4, RAB13, KDM6B, FABP1, RUVBL1, GNAS, PRIM1, AMHR2, IGSF9B, PROS1, DTX3, OR4Q3, CERS2, RTN4RL1, B3GNT7, CEACAM1, FGF22, PLPPR1, BCL2L13, RAB14, CD36, IL18R1, EIF4G3, TRAF6, PDE3A, H2BC14, PEG10, CERK, P2RY2, PIGT, TNIK, IL2RA, PPP2R5C, SFRP2, UTP14C, CCNE2, E2F2, PF4V1, FLG2, TMEM231, HAUS6, PLAU, CCNF, PSME4, PSMD7, CLN3, ALB, RNF20, SH3BGRL, SOX6, BEX3, TAOK1, PKIA, USP26, NRIP1, ZC3H12D, FGFR2, EGFR, MBD1, RAB9A, EAF2, GRM7, NUP62, BBS2, GIT1, INSL6, NDST1, RNF145, GNGT1, PITPNM3, ESR2, STARD7, ELAPOR1, SDC4, OR3A2, EHMT1, RAPGEF2, UBE2A, SLC25A40, CNOT9, MED12, ANO2, SNX3, PDPN, NOD2, ARFGEF3, AKR1C4, PLA2G3, HS6ST1, MEF2C, VEGFA, MAP4K5, APAF1, MST1R, ATP6V1A, OPN1MW2, DLG4, LIG3, MGAT3, CASP1, PSMD12, HLA-DQB2, PLET1, HNRNPC, MCM8, AFG3L2, NTN1, DLX2, SYN1, LHFPL5, FABP9, MED20, PHF8, NOS1, DPYSL3, SLC16A4, IRAK2, CADPS, PAN3, SYNGR1, SUPT5H, DUSP6, RIMS1, ARID3C, DMAP1, ZNF703, TFAP2A, HACL1, STBD1, CDC14B, CTC1
Column: pone.0200003.s006.txt--Unnamed_548

Genes (283): NCOA6, TRPC1, HRG, DAB1, STOML2, HADHA, XDH, CNIH2, OR8J2, HSD17B4, PTPN1, MCM4, TBC1D24, HFE, TIAM1, FNDC3A, MTPN, PFKFB1, ENTPD5, LCE4A, YWHAE, APC, LRP2, CDK5, PRPF38B, CHMP4B, SCRIB, SRPRB, ARID3A, NOX4, TP63, CHUK, CLDN7, EPC1, SLTM, ENKUR, F2RL3, ATP2B4, IFNA2, TNF, OR4C5, PSMC4, CLIC5, LHX5, EIF4G1, RAB5B, RAB27A, RPL3, ANKEF1, ATM, CLIP3, COX7A2, FLT3LG, SYNJ2BP, TDRD9, CX3CR1, TOMM20, INO80C, CDH1, SNX13, TPR, HLA-DQA1, RGS14, CCL14, DNMBP, EZR, IFIT3, AKAP1, MAP2K1, GAS6, DPEP1, PCBD2, ANXA7, POT1, PPP6C, NPRL2, SOD1, ANAPC10, STAT5B, BCL2L13, PKP4, SIPA1L1, CNOT2, OR8G5, OR2D2, RP2, GPC6, KCNAB1, PYDC1, GOLGA8A, PRSS56, NEUROD6, USP6NL, CYP26B1, CAV3, TAS2R43, ALKBH5, SEMA3A, KASH5, PTGFR, DGKK, PRKAG2, TMEM138, PICK1, MERTK, H3C8, NDUFA8, CNTN5, ATMIN, GSK3A, PAF1, DDO, STAT3, DRD2, DOK3, STEAP4, PROS1, GET4, MTDH, ZMYM1, UGDH, IL23A, CTSS, CDY2A, USP10, IFT52, HK1, KCNU1, CHD4, HOATZ, CPNE5, LIPK, TPX2, GDF1, STK38, TOMM40, HPX, SLC30A9, PKDREJ, SLX1B, CD48, SDCBP, RPS23, HPD, SIPA1L2, CAMSAP1, CHAT, PRMT1, ICAM1, MAML3, PARK7, UBE3A, KIF3A, MYO7A, ATPAF2, RBP4, UBP1, ETS1, RGS10, NAPA, BABAM2, BST2, DUOX2, PTGR3, GRB2, SPI1, CALY, CTSC, FGF19, POM121, IST1, ESPN, SPIDR, INSRR, MAP3K7, CHTF8, INHBA, MARK2, PEX11B, SCN1B, CNTNAP2, CRIP2, CUL9, CDK6, RPS27, ATP6V1B2, NRF1, NUP153, PDGFB, PSEN1, MKKS, SNAP29, BRDT, OR4M1, JAG1, IRAK1, PLK3, PHF7, BBS4, SDHAF1, NEURL1, MACIR, ERP44, BAIAP2, FLRT2, ATG14, CBX5, MSRA, TRPM4, STC1, APOH, APRT, MYH13, P2RY4, ZKSCAN2, SRP68, INSM1, LIMS1, SLC5A6, LSM2, OR4Q2, NDRG3, MRPL30, MBD4, BCL2L2, FZD8, NACA, LETMD1, ARID3B, GPR88, HAUS3, SLC5A7, LILRB4, CYP51A1, UBE2Z, SEC22B, MTRR, CNN3, MED1, ERAP1, DBNL, MUSK, PLA2G4A, SPIC, OR11A1, HES1, SSTR1, SCO1, ANXA1, STARD6, HNRNPU, NFATC4, TERF2, IDE, APOA1, IGF2, BACH2, ARHGAP35, S100A5, BAX, RGN, LAMTOR5, PAXIP1, SLC26A8, PRKN, KIF21B, SGCA, COL3A1, POU2F3, DDX39B, AMIGO2, SHC1, ACVR1, OVOL2, CD55, OPRL1, CHST15, HSP90AB1, SRSF9, RPS12, ATP6AP1, INS, MOS
Column: pone.0200003.s006.txt--Unnamed_549

Genes (283): GBP5, CEP192, CEP57, ABL2, ATAD2, SOX2, PTK2B, TMEM79, PLCB3, PRPF6, RAB17, CPSF7, PPP3R1, KCNAB3, ZDHHC11B, TRIM68, SOX3, ACSM6, SLC39A5, DPPA3, NKX6-1, ANAPC15, TIRAP, TNF, FOXO3, FLRT2, FZD5, GATA3, WAS, EZR, MAP7D3, IRS2, MT1M, BMPR2, EEF1A1, FPR2, PTPN11, EPB42, MAPK8IP3, AQP2, SGPL1, SERPINH1, SDC2, CLU, TMBIM6, NECTIN1, OR51T1, SLU7, PLCB1, CDC27, NOD1, IL36R, TUBB3, ING1, AGGF1, NFATC2, RNF151, PLK5, NRGN, SHC1, ID2, UBE2D2, CDC42, IL17RE, MET, TERF2IP, LSM10, SOX4, FSHR, GCH1, GAS6, GJA1, FYN, CDK7, ADGRB3, MVP, HAS3, NEDD4L, KATNB1, STAT4, PMAIP1, IRS1, KCNH5, SYN1, RIPK3, APBA1, L3MBTL3, TXNRD2, BIRC2, ZFPL1, BMAL1, GSTO1, MTMR14, FOXN1, PSMB8, MYL2, OSM, GSK3B, SCNN1B, NTN1, SEC16A, H4C11, MMP16, SERPINB8, NR4A2, DHTKD1, POR, ATF1, PRKCQ, GDF15, CASQ2, PLAGL2, VTI1A, PPP3CB, UGT1A6, APOM, TNPO3, LGMN, BEST1, TEX261, KIAA1217, CCIN, CUL1, RFFL, HM13, SYT4, KIZ, C4B, ZWILCH, ACSL1, PPIA, HSP90AA1, AP2M1, SLC31A2, THRA, FKBP1B, IL20, ARAP3, PTGS2, BMP2, SNX10, FBXO5, NFKBIL1, RAB11A, TPCN2, PAPLN, VTN, TRIOBP, CCL26, SEMA4D, ACVR2A, GABRG3, ADCYAP1, RER1, CDK12, ATP5PF, EDC3, NCDN, EGR3, MME, LIN28A, GTF2H2C_2, TRDN, CBY1, CRY2, WDR11, UMODL1, CDC20, AMIGO1, ASPDH, ZBTB46, VPS4A, REEP1, APLP2, WWTR1, SNX18, SEZ6, RAC1, PCM1, CEMIP, ZNF548, UBE2C, CPSF3, APOC2, FBXL22, FOXO1, IFT54, SIVA1, CDC73, VSIG8, SEC31A, CAMK2A, VAV1, IKZF3, ELOC, HTR3A, CYP1A1, CEL, SYT3, NENF, DDAH1, LCK, FNIP1, PHC2, VIL1, SHTN1, FAM170B, RPL27, NOL3, DCN, NDUFB9, LAP3, SOCS1, NLRC5, SLC46A2, ITGB1, ZAP70, ADCY4, HYAL1, MLC1, LRRC8C, TOR1A, PSME3, SKIC2, CLDN18, SNX19, HFE, OR8K5, DGKI, FGF2, MAP3K4, CRYM, MRPS26, GNAT2, PAX4, CR1, SPRY2, PMPCB, ARHGEF2, CACNA2D4, NR2C2, ECRG4, POLR3B, SAA2, DOCK8, EIF3CL, ABHD6, GFPT1, SPOP, YIPF6, TNFRSF11A, MCF2, KATNAL1, MACROH2A2, APPL1, RAX2, SNX30, CLTCL1, CHML, SELENOS, SOHLH1, ZNF207, IL1B, COA6, MGST3, RAPGEF6, P2RY6, KRAS, APC, MXD1, ANKK1, ANKS1B, MAPK9, USP8, TTN, GGT6, FUT6, WFDC2, RBBP4, GIMAP5, B4GALT1, FCN3, NUDT21
Column: pone.0200003.s006.txt--Unnamed_550

Genes (285): TICAM2, RFC2, CCDC85B, ENG, TENM4, NGFR, SERPINB12, MDH1, XPO1, AP2A2, MAST1, COASY, RTF1, TNMD, NR2C1, IL1B, BECN1, TRIM31, UPP2, ZFP36L1, POP4, PLA2G2A, ASCL1, BCL2, MYH9, ARID4A, SLC28A3, TNIK, PHLPP2, NPHP1, NCDN, SATB1, IL4R, SLAMF7, ANLN, AKAP7, AWAT2, AP1G1, LIN28A, ILK, ANXA1, IPO7, SMAD4, CYP2R1, TSC2, HIPK2, CITED4, SRP54, GPD1L, GAN, GADD45B, MT3, PSPH, FSCN3, ZNF335, CLU, DHX58, EPGN, MELTF, PCSK1, RASD1, SHPK, FGF9, COX6B1, LPAR1, TCEAL4, PSMC2, GALNT5, GATM, NAA38, HACD3, ALOX15, SLC24A4, CNOT7, SYT6, SQSTM1, SYK, FZD7, OR2B3, SEMA6C, PTK7, FAHD1, POP5, PKDCC, ETV4, BUB1, SLC22A2, CCDC77, PPT1, TRIB1, OR1Q1, PARN, LRP8, CCKAR, CTDP1, MCOLN2, NFATC1, FOXF2, NOCT, MYL9, HMG20A, CHEK2, NBN, WT1, ADRB2, MMD2, ZNRF2, TRIM75, OR52E8, NDUFB8, GNG2, GNRH1, LGALS9, PRKCE, SHMT2, DCAF1, PML, TAF7L, INPP1, SV2A, CDX4, CD2, NHLH2, CCND2, SRGAP2, RANGAP1, RPN1, HSPA8, GRPEL2, TBP, MAPKAP1, NRG1, GPR68, KIF3A, LDLRAP1, POU3F4, ANO1, SYNDIG1, OXTR, P2RY11, GOLPH3, PTGER3, TH, ACSL3, GPR148, RARA, KIF24, GSK3B, DUSP4, SLC38A2, TOMM40L, MPZ, MAP3K7, SLC22A4, NR5A2, IGLL5, ARK2C, SERPINF2, SARS2, NEUROD4, UNC5B, SURF4, GPHA2, H3C13, SPEN, TBC1D30, RFWD3, TFAP4, OR5B12, PGS1, CTSL, CIRSR, BRSK1, OR2Y1, BMP2, BIRC7, APP, VIL1, SGCG, GPLD1, NCAM1, PGM5, MAPK8IP2, GPX1, SLC35B2, UBE2N, SLC9A9, PROK2, RPL36A, SYNJ1, UHMK1, MARCKS, SCN8A, NCOR1, LGALS7B, SPTBN1, UCHL1, SIX1, BID, RRAGA, SLC22A7, GRIN2B, FAM20B, LHB, GDI1, LAMTOR5, GLMN, ID2, ATP12A, SLC25A4, TRAF5, TLK2, GATD1, ETV3L, HIF1AN, ATP6V0D2, EDA, IGF2, PPP3R1, DNAI4, PICALM, RAB27A, ANKZF1, NOS3, COL16A1, GNAS, FOXS1, NCALD, CEP192, NOXO1, BAX, FOSL2, PSMB2, RHOQ, YWHAE, PRSS2, INPP5B, BTG1, NGF, PDE2A, ATP13A2, KDELR1, GAS6, SHISA5, UNC13D, MNT, OR10K2, CCR2, NFASC, PACSIN1, FER, TOM1L1, NLRP10, HSD17B12, CLASP1, PIKFYVE, L3MBTL1, SRCIN1, B3GAT3, PAWR, RBM4, TOLLIP, MAP3K13, C1QBP, GRK2, TAS2R50, TMEM9B, SRSF7, GIT1, LAMTOR1, LATS2, PDCD5, EPPIN, PPP1R10, SLC38A3, HLA-DQB1, CDC7, HASPIN, NUMBL, CHD5, ABCD4, CCDC22, WDPCP, APOBEC3C, TYMS
Column: pone.0200003.s006.txt--Unnamed_551

Genes (285): PPP1R13B, KCNJ2, CIMAP2, SMNDC1, PRKCH, ITGA2, OR2J3, DEPDC1B, GRIA4, OPRK1, KCTD3, ABL1, PLAUR, PGAM4, SPRR1B, CYB5D2, PROM1, NRDC, COPS5, ESR1, RAB29, SERPINB3, NRIP1, ADH1C, SRD5A2, PSMD9, BMP2, NCK1, GP5, MRPS30, ELANE, OR8U8, RAB6C, CATSPERG, MAFK, GPR173, HCN2, RILPL1, MAP3K3, UBXN8, GTF2H3, UBE2C, CDC42, FGFR2, ZC3H8, ZNF268, POLE2, GRID2, IRAK2, DTYMK, NPLOC4, RPS3, LILRB2, PEX12, INPP5F, RPN2, EZR, PLEKHA7, EXT1, OR5B21, HDAC4, SLC16A8, MGLL, GZMH, ZBP1, DAB2IP, BCCIP, SRCIN1, MFGE8, STIL, CSGALNACT1, MAT2B, DNAH5, GPR171, ANG, CACNA1I, SLC46A2, MYOG, ANGPT4, DYNC1I1, USP42, ISCU, RNASEH2B, TRIM8, DSCC1, TTYH3, SCGB1A1, KCNK5, MOS, STX5, SEMA6C, CSF2RA, INS, UTS2, RGS20, SLC39A8, H4C11, CASP7, CD46, SLK, SATB2, ACP2, SMG9, UNC50, THBS2, UBE2A, NFKBID, ARHGEF39, OR6C68, SREK1IP1, NFE2L3, H4C9, HMGB2, NTRK1, CSF2, BECN1, NRP1, VPS26A, ID1, E4F1, SNCA, NUP43, IFNW1, GLI3, PLCD1, MYL5, MDC1, ALPL, AKAP1, IFNL1, POU3F2, MEFV, PTK6, RAB11B, GNAZ, AGXT, PRDX4, PSMA4, RAPGEF1, HAVCR2, ITFG2, HSF4, OR2I1, ERCC6, PLEKHF2, IFNG, APBB2, PRKACA, PRMT2, DNAH8, GNAS, DDX47, GATA3, CDIPT, GATA6, CRPPA, OR51E1, RBCK1, LPAR5, RGS2, LEFTY2, KCNN2, MAGT1, IL33, SARAF, RHBG, MLKL, EPM2A, SET, RPS6KL1, ADH4, CEP20, NR1H4, C1QBP, PCCA, MAX, RNF152, XRCC6, UBQLN1, FGF5, CALCRL, NPY5R, PRDM6, AFP, LCAT, COX7C, SYN1, IGF2BP1, MAPK1, CAV1, TEAD3, STK25, RAD54L2, CCL19, ARRB2, NLRP10, RAB31, TIMM8B, NR4A3, PPP2R2A, DOCK4, SPDYE6, SLC52A3, APOA5, EPHA4, HK2, CST11, SUN2, DEFB131A, CLCN3, STK32A, MASP1, SLC13A3, ETS1, ZKSCAN5, USP28, TMX1, SLC9A1, CALM1, KIF27, PKIB, STOM, CHUK, CHN1, BMP7, RPS4Y1, PSEN2, SLC24A2, THBS1, ADRB2, RIPPLY2, ARAP1, DNMT3B, MBD4, PROK1, RAB22A, SLC6A2, FBXW11, ITGB5, MRPS12, TIMP4, BMX, NR4A1, HR, CDK2, OTOA, SHOX2, AKAP8, P2RX7, IL4R, VLDLR, XRCC5, NCK2, NMU, LPAR2, CAVIN4, CLDN1, FGF4, SLF2, IP6K2, PAX6, FOXA1, RAC2, APOLD1, MT3, PAXX, TRIM71, NRG1, BLOC1S6, ABCA7, CADPS, LRP4, SLC25A48, VANGL2, CATSPERD, TUT1, TOR1AIP2, B4GALNT4, OR4K2, COQ6, SPRR2G, ALOX12, DLX5, MX2, LIN28B
Column: pone.0200003.s006.txt--Unnamed_552

Genes (281): OR14J1, FGF3, FUZ, PLA2G4E, PACS2, NONO, ULK2, ULK4, SYT3, TFDP1, RAP1B, C5AR1, FLRT2, AKT1, TYMP, SLC32A1, CTNNA1, SLC39A10, SELENOH, PTEN, PDE7B, CHRNB4, MBD3L2, PSEN2, ADCYAP1R1, CCNT1, P2RY12, GABARAPL2, GINS4, UNC5C, HSH2D, FADS2, ATP2B2, GPLD1, ZFP36L2, MAPK11, SLC25A1, ERF, BET1L, KCNK1, GOLPH3, SNX2, EN1, CD70, ZP3, AURKA, NOP56, NR4A3, PDGFRL, ZNF24, DERL3, VRK1, WNT5A, INTS13, MLH1, SEMA3A, BBS10, ATP6V1G1, RRAGD, PSMD3, ADCY6, AKAP1, FOXM1, PEX14, CLIC4, PSMA1, ACE, TGFB2, SDHAF2, FMR1, RENBP, PDGFC, SPRY4, OSBPL5, AP1S3, RASGRP1, RIN1, NMNAT3, FNTB, CD44, H4C5, SIX4, MRPL35, PYCARD, NF1, MAOB, E4F1, CPT1C, KCNA5, SREBF2, CAMTA2, AVPR2, WASHC5, JAK1, ALDOB, MTDH, PGF, RGS20, TOR1A, APOA1, ECT2, RDH12, HMGB2, NCAM1, SBK2, RNF144B, SPAG4, RAB13, B2M, PINK1, MAPK14, NPC1, MAP3K9, COX8C, NRIP1, CABP4, SP3, ZNF793, KCNE4, GPER1, BAMBI, ADD3, PRLR, TRPM8, PI4KB, IFT25, RPS6KA2, CNOT8, INSR, ADORA2B, RAC1, DDX4, SEMA7A, PTPRC, SPOCK2, LINS1, PPP2R2B, CD55, MTCH1, ATG7, MYLK2, PRKACB, BRD2, PDP1, ESR1, CDKL5, EBF2, OTOF, CNTNAP2, SLC35A3, AR, STK11, FBXO5, TMBIM6, LRRK1, PRSS12, OR52E6, VGF, B4GALNT1, RET, OR8U9, TNFSF14, MCOLN1, IGF2R, CAMK2A, CYP11B2, ZMPSTE24, CDCA3, SYVN1, TIMM21, FGF8, ANXA6, SYBU, SOX4, SGPL1, CXCL10, HLA-A, PGLYRP2, FOXC1, RNF185, LYN, P2RX4, TET2, CSK, IGF1, ATP11A, EIF2S1, PIK3R5, HMCES, DLG3, IRAK1, PLA2G2E, FEZF2, F2, WDR5, NDUFS2, UBE2D1, FOXD4L6, NDRG4, DTX1, ARL8B, OLAH, NR2E1, ARPC2, HOXD10, STK40, ATF5, CEP250, CTNNB1, CCR2, PTH1R, GALNTL6, SMARCC1, KCNH5, VASP, NR1H2, RAB19, TMEM38B, RND1, RPS25, MYO5A, ATG9B, ZNF280A, APOE, TNFSF4, AHSG, LRRK2, STMN1, NYAP1, CACNB4, ADAR, BANK1, P2RY11, GPC4, KRTAP6-1, GRK1, IL36R, KIF2C, ATXN7, UBR3, KCNJ18, PRKCE, IFNA7, MRGPRD, TLR3, NCOA2, PFKL, NAMPT, NPPA, SCIMP, LIN7C, IL1A, IFT46, UBE2J1, CCR6, PLPPR5, XRCC3, SYNE1, IRS2, BICD1, CASP12, RPS16, CD180, MOGS, RPL6, ARL2, MAD2L1, CPEB3, NME1, NOG, F2RL1, CCNE1, RNF152, MICB, PDK4, HLA-DRA, MTHFD1L, PPP3CB, SNCA, BECN1, PHACTR4
Column: pone.0200003.s006.txt--Unnamed_553

Genes (279): ITGB1BP1, RFX4, TDRD5, SLC26A3, LAMP3, PPP1R8, ZBTB16, CCDC14, RFC1, PSMD11, TAS2R13, RPL8, RUNX3, ADGRA2, HGF, SEMA5A, UQCRFS1, KIT, SALL4, NRDC, NR1D1, EGR2, ADRA2A, KRTAP12-4, GSK3B, DMAC2L, LRRC66, ZNF419, RPL13A, SCO1, MUSK, CCL21, MED17, SPTBN2, PSMA1, FZD10, SOSTDC1, CLPB, UGT1A8, ACTN2, MTHFD2L, SH3GL2, HDAC6, RRAD, SEC23A, OR10G8, MRPS16, CIB1, GRIN3A, CRX, NLE1, CHRNE, NUAK1, TNP1, SLC22A3, GLI2, PPM1F, TAF9, MAPK1, ADCK2, INPP5D, FLRT1, ACVR1, CHAF1B, ETS1, BIN1, SAP18, C8A, SIX1, BST2, LRRK2, NIPAL4, KIR2DL1, IL12RB2, CAPNS1, COL4A3, QPCTL, TMEM208, FAM3C, CCL3, SOX2, CCL3L1, SRY, CDK5, MTX3, ANXA8, GEMIN8, F7, CARD18, MAPK8IP2, GJC1, MAP10, PRKN, RILPL1, ADRB2, FN1, GPD2, RGMB, IKBKE, MTMR7, WNT16, ADGRL2, SGSH, DPYSL3, CD4, NOD1, KIF14, NPR3, PLCE1, PRPS2, GSTM4, UBE2E1, CAPN5, BMAL1, BECN1, AFF4, NARS1, SFXN1, DNAH10, MAP4K2, MTSS1, OR10C1, PKD2, GLRA1, IL12A, HRH4, TAF1B, MRE11, LPIN2, NLRC4, DSTN, TBC1D9B, DPCD, GSPT1, KRT17, SLC30A1, IL15, SCRIB, TCOF1, PROZ, PKD2L2, CAMK2D, CALM2, CCNT2, PCBD2, HLA-DRB4, AIFM1, CCNE1, PRSS16, SLC26A7, PLA2G6, NME5, TOB1, OR10Q1, SCAMP1, OR1F1, PKM, EXT1, BMP7, AGAP1, KCNJ16, HMSD, DDR1, CDC42, GPSM3, MSH2, DIO2, CXCL1, RUFY3, ANOS1, SPIRE1, NR1H4, BECN2, NRP1, SLC2A14, ACVRL1, PIAS3, RAB14, COPZ1, PAEP, FGF13, LPAR1, SCG5, STX3, CCL1, PSMB8, NDUFAF4, HNRNPK, DACT1, TIMM8B, RABGEF1, FMO2, KCNH6, LAMTOR2, SNAP25, SYCP1, CDX4, ZSWIM6, PCSK9, SERINC3, AVP, CLEC18B, PLAGL1, SIRT4, NEK1, POLE4, SOX3, SLC25A26, RAB10, RAB5A, ABHD2, LYN, LPCAT1, PRKX, AGER, BCOR, BCL2L10, COMMD7, IFT88, ZNF207, FEZF1, RPS4X, C2CD5, PNLIPRP2, PLXNC1, ANAPC10, CXCL13, NPPA, LVRN, CACNA1H, EMP1, SNAI2, GOLGA3, CERS1, EYA1, B2M, CDK5R1, JAK2, GAB2, SCGB2A1, CCNL1, PANX1, NEXN, B4GALT3, MMP9, SRL, DRD3, OR9G9, COQ8B, TAS1R3, RNF144B, PDPK1, CDHR2, DARS1, ARHGAP18, MEIS3, PLD2, TRPV4, TLR3, STAU1, RPL10, CD1D, TENM4, AQP1, RAE1, C1RL, SIT1, BLOC1S3, STX4, DRG1, PCYOX1, NCBP2, PDE3B, PIN1, SNRPA1, BRSK1, IL15RA, JAK1, ZIC1
Column: pone.0200003.s006.txt--Unnamed_554

Genes (282): CGA, PGM3, RIPOR2, RIC3, KLF2, KCNG1, PLA2G12A, KIR2DS3, NEIL2, CNOT12, ARHGEF2, PCDH1, ZBTB1, ATP1A1, KL, ZNF281, FKBP7, MAP3K15, CCDC88A, ATAT1, ESX1, PPP5C, CSPG4, SLC25A25, PCSK9, LTF, OR2A2, GABRG3, CITED1, CCL28, HAND1, UGT1A5, HEXIM1, PSMA2, VPS52, MTHFD1L, FGFBP1, FZD3, NAA30, CHRNB2, HSPG2, CDKN2C, H2BC13, ZRANB1, TFDP1, MCUR1, B3GALT4, CD300A, TNFSF13, LMNB1, ABHD14B, SSNA1, PDE6D, ARFGEF1, HTR2A, PDE1B, FCGR1A, ZMAT1, CD3D, SLC30A6, CATSPER1, PAPPA2, ABL1, EIF2AK3, RAB18, PLXNA1, RRAGD, SEC22A, GJB4, CPNE1, UNC79, LSM1, OR4P4, GDF6, PTPN14, PDGFD, ICE2, DACH1, COBLL1, TPPP, RPL10L, LRFN5, APBA1, SYT17, IFNL1, PIP4K2C, ENO1, LRRTM1, TCEA3, ITGB1, VPS35, GRK1, COX19, MYL6, PELI1, WDR48, IL1RAPL1, C7, SLC31A1, CLDN4, EDEM2, ZBTB17, MRPS11, SEMA6A, ITGA3, GBP1, LILRA5, REG1B, PIK3C2A, KIF25, RAB1B, PAPLN, LRRK2, MBOAT2, CCL14, CYTH1, PIP4P2, ADORA1, NDUFB11, PARL, COX7B2, PEX3, LYN, C1orf210, CCZ1B, KIAA0586, SHPK, NPR3, RRP1B, GATA2, MCUB, AHNAK2, MCTS1, IRS1, CDH2, PPP1R3E, GPR12, PSMB4, SLC39A3, SLC29A2, SLC39A7, SPSB3, SOCS3, EDF1, TMOD2, TOLLIP, CD40, GLI3, QPCT, TIGAR, ARHGEF4, IL18RAP, ZC3H12A, VAV3, NMUR1, SLC5A1, IL20RB, SCARA5, NFATC4, KRI1, EIF4ENIF1, SLC7A4, RNF169, TIE1, BIRC6, EPS8, ENAH, TCP11L1, TXNL4A, HNRNPR, TERT, RAB11B, TET2, OAZ2, PSAP, CDKN2A, CELF4, SSTR1, CCL21, ATG7, RDH13, DTNBP1, TCFL5, GAK, FZD4, NARS2, TMX4, HSD11B2, ZC3HAV1, ERFE, SMARCA5, WNT11, SYNJ1, EDC4, STXBP1, AMOT, KIF13B, RAD9B, APC, XRCC2, U2SURP, TRAPPC6A, C1QA, BCL3, PSEN2, KPNA4, ENTPD7, ALKBH4, POLG, NEDD4L, HCN4, NTRK2, NEK2, EPHB4, TMEM126B, PTCH1, ZFX, FGF13, LPAR3, COX14, SOX4, OR2T6, SOX8, TMEM237, PHIP, PTGER1, UTS2R, DAZL, PROX1, ADRA2B, TSSK4, NGF, TSC1, PIK3C2G, NFKB1, SNUPN, GRIK2, WIPI1, LONP2, RLBP1, RPS3A, EIF2B1, CHFR, GHR, ADGRF3, SYT16, SEC22C, ARHGDIA, APOD, UBC, TFRC, XBP1, C3, SPON2, SGO1, ZNF703, RILPL2, H1-0, OSR2, NCOA6, WT1, RB1CC1, MIXL1, LIN28A, RIN2, ORAI3, CD58, NEFH, BIN1, NDUFS6, BBS1, NTF4, IMPG2, PIM1, OR2T5, TGFB1, WNT5A, MT3, PLXNA4, TRPM5, CASP8, PPP1R11
Column: pone.0200003.s006.txt--Unnamed_555

Genes (277): MEPE, VAMP7, KIF14, KCTD11, FGFR1, CRX, HPGD, PSRC1, ERN1, JAML, FIGNL2, IL1RAPL1, MRPL58, POLR1G, SBK3, ADIPOR1, GNAS, ERO1A, CFAP54, MEOX1, MTNR1A, HRAS, TOR1A, NEDD4, SIRT1, CHRNB3, HSPA5, OR2T12, CTNND1, ANXA2, CEP170B, TRPM5, KCNA6, PDE4A, ATP13A2, ZBTB38, ING4, TBC1D2B, CEND1, SERPINB7, PLOD2, ID4, EXOSC8, NACC1, ZW10, INHBA, CCNL2, UPF2, UGT1A10, THRA, NFATC1, PTPRE, ADAMTS7, CSNK2B, RPS27, PLXNA2, CPLX3, CDC73, ASPHD1, ZGLP1, PPP1R15A, MBD3L4, SPHK1, FERMT2, PCM1, ARV1, CTSC, DLD, STXBP5L, ARHGEF3, LAMC2, ARMCX3, DNAJA3, TCAF2, OR2M2, ATP5F1C, CEMIP, CRH, PPP2CB, KCNH1, OTUB1, LEFTY2, SLC17A9, NCK2, KCNS1, RANBP6, PSMA3, UPK3A, SAMD8, PGLYRP4, PLPPR4, CEP57, NR1H3, GOLGA5, FADD, MIS18BP1, H3C1, SERPINB2, SUN2, AGAP9, PARP1, XIAP, PPARG, PROM1, ATF3, LHX8, CCL5, ACTN2, CXCL10, CDKN1B, EMP2, MAP3K12, PSMB10, NPTX1, PTTG1, PTX3, GIPR, HTR3D, CHRNA4, TLR1, NOCT, MCM2, NTRK1, NLRP3, WDR33, ST8SIA2, MYO7A, DPM3, CCND3, PPP3CA, CTSZ, MBL2, DIS3, WNT3A, RNF128, FXN, PDK4, MOSPD3, RBFOX3, DNMT1, ATP10D, GPR68, POMZP3, CLIP1, CYB5R1, PSMD12, IGF2R, PODNL1, TRAF4, GALT, NTRK3, RTEL1, AQP1, NR4A3, GSTO1, NTPCR, HNRNPK, SRI, SLC25A10, GRM8, IL1R1, GAS6, NRXN1, CTNNB1, NGFR, KIF26B, HAP1, PAX4, CADPS, PIN1, ESR2, GPT, SLC38A11, CDH17, RPL36A, VPS13C, FSCN3, BCLAF1, GIGYF2, CSF2, RIMS1, RPL18A, TNFRSF13B, TRPC1, PTPN23, GNAT2, FMR1, STEAP4, TSC1, CARD14, SCX, RAB27B, HFE, JMY, BCL2, KIF9, MAP9, ATP6V0B, LMF1, MOB4, MRPS16, TGFB3, POLR2C, CTDP1, LEP, ALOX15, PRDM15, AXIN1, MAP1B, PTGER4, BAX, OR6C2, ST14, NFE2L2, RUSC1, AVP, SEMA3C, VILL, AGFG1, REP15, TDRD12, IL27, CYLD, ZEB1, SERPINE3, RFC1, SCG2, SOD1, NTSR2, HMGB2, LHB, DOCK7, MYH3, EPHB1, MICAL2, CLOCK, LITAF, MED4, SPHK2, TUBA1A, ENPP2, TBC1D24, RPL18, ADAM8, STRAP, MKNK1, NFAT5, PIK3R1, IFT172, KITLG, NR3C2, PCK1, NR1D1, ARL6, NMB, CNNM4, AJUBA, GUCY2D, RUBCN, AAAS, TAS1R1, VAMP2, ELAPOR1, RNASE9, MLIP, AGO2, PLD2, PEA15, PSEN1, RAC2, ACP5, NPY5R, TLR5, COL13A1, RIPOR2, RIC3, RLF
Column: pone.0200003.s006.txt--Unnamed_556

Genes (276): CALCA, PRKAR2A, SOCS2, CHP2, ZP4, ARNT, HJV, IDH3B, A4GNT, STXBP4, EZR, HIF1AN, OVOL2, LAMTOR5, EIF3B, NEUROG3, ERAP1, VLDLR, PLCB4, SUPT16H, SRC, ZNF703, CEBPB, HSPA5, NF1, IL13, NDUFA8, HDAC3, EPHA7, PSMB9, SLC25A45, GATAD2B, RIC1, NRSN2, ORAI2, CBLN1, FYN, RAD23A, BRD4, NUP62, VEGFA, CCL19, STX1A, CENPE, DAXX, ZBTB7A, CHI3L1, SFTPB, PLN, TCIM, INSL4, GBX2, ZFP36, IQGAP1, ADGRL1, TSPAN6, HAO1, PBK, FOXN1, MRPS33, HAVCR2, EIF3G, FAS, GPC3, LRRN3, OMP, GRM6, STK40, LPAR3, PLK3, EGFR, FAM135B, ATP7A, TDRD1, KMT2A, NFKBIA, ANXA13, NRG1, DVL1, TMEM67, UGT1A3, FFAR1, TYROBP, PRMT2, RBCK1, TERF1, XPO1, WNT3A, OCRL, SERPINA7, HDAC6, ATG3, GTF2H4, GAS6, GFRA2, CKMT1B, PRKACA, RBBP4, PPP1R2B, ECHDC2, HYAL1, GAD2, WNT5A, SHROOM3, ITPR1, UBE2E1, H4C12, RAB24, OTC, TERT, EGR3, SPCS2, C3AR1, MED29, HBA2, LUM, SLC34A3, SIRT1, KLF7, FBXO27, PAK2, HIF1A, NTF3, CENPF, IFI16, LRP1, GABRA5, SPEG, VPS37A, MBNL2, HPGD, PSMA4, ATXN2, PIK3AP1, KDM1A, UCN, GATA2, RAP1A, ICAM1, SRGAP2, CERS6, IGF1, CFAP20, TSKS, NFKB2, TRPV4, NKX3-2, PPP6C, FGA, TUBE1, ZDHHC9, SHKBP1, ATP2B4, MMP11, KIF20B, SPIN1, IL6R, KCNQ4, DERA, SLK, LYN, ATM, HRG, OTX2, TIMP2, MYC, IL36G, SSX2IP, DRGX, MTOR, RTN4, SYNPO, SP2, PRICKLE1, TIPE3, DISC1, SMG6, MDGA1, SLC25A17, THY1, ZCRB1, BNIP3, DDX49, MCRS1, NDUFA10, UBE2I, GPR161, CORO1B, BAK1, LIN7C, HERC4, SGTA, PIM1, PLK1, JAM3, AKAP17A, PAXIP1, PRAMEF9, PRKCH, FLRT3, STAU1, PRDM9, ADAM8, ADAMTS19, OPRM1, CACNA1D, DYNC1H1, FOXJ1, HK3, OR6M1, POM121C, MTNR1B, CHRM1, ANKLE2, PMM1, OR6B3, ARID5B, NCOA2, KLF4, SLC25A12, DIPK2A, KCNK2, PRPF19, ZDHHC17, EFNB3, JUP, TANK, HEBP1, VAC14, SLC2A8, FGFR2, NOTCH2, STAT3, BTN3A2, OR2B6, EDA, CCL14, DNAJC19, ARHGEF2, SPTBN2, APOA4, NEK7, ABL1, EOMES, RPL39, NPM1, RIGI, SLC7A13, NOG, CORO1C, PKNOX2, ACTR3, AQP2, PRSS54, DRP2, CRY1, MLYCD, ADRA1B, RPL18, CHRNB2, CCL25, SST, GSK3B, USH2A, CGGBP1, TRIB1, RAD9A, FN1, MRPL50, PTPRB, HYAL2, EIF4B, PSMB7, NRP2, B3GAT1, SUMO1
Column: pone.0200003.s006.txt--Unnamed_557

Genes (277): PTPRK, ANXA2, ZMPSTE24, KCNMB4, KATNA1, CLDN5, SFRP5, ATP6V0D2, APC, ALOX12B, MAP6D1, RAB11B, HTT, DNAAF2, CYB5R3, PLAC1, SPTBN4, ANAPC11, NPNT, ARHGEF7, IL20RB, IFNAR1, RNF168, PAX4, ABHD14B, PITPNM1, AGAP2, SERPING1, DAB2, TERF2, RAC2, ZMYND15, SYT7, GOLGA2, MIXL1, ABCA6, CRB1, SMPD1, KATNB1, CDC25C, ERCC5, PAX7, CUL2, NCS1, FOXP1, LOXL1, PHYH, SOX18, SLC17A3, WNT10B, ORC3, MFF, CNGA3, NEIL2, CLSTN2, MLX, SNRPE, CARS2, BLOC1S6, TMEM192, MBIP, APOC3, H3C10, COL4A2, AMZ2, FBLN1, EMD, HNF1A, IL9R, PHC3, CCSAP, TGFBR2, OS9, TMC1, ID4, MAP1LC3C, ERBB2, SLC39A13, NR2C1, NEFL, ATRX, OR5M11, SELENBP1, LAMA5, CHRM1, MED25, ENDOG, ST6GAL2, CNTN2, TMEM131L, DAP3, TRIM27, IST1, FZD10, PAXIP1, GAS6, ARNT2, PIK3R1, SLC16A13, NMU, CLEC4E, PGR, ARAP1, GPD1, RBMXL1, GLRA1, PARP1, LITAF, GNPTG, KPNA2, DEFB125, DMRT1, SNRPB2, PAG1, IL7R, IL7, ROS1, MIGA1, RFTN2, DEFB134, LEFTY1, TSGA13, STAT1, IL17A, MSTN, PSMD14, SGK1, RHBDD1, GPR174, SLC2A8, GJA4, ATXN3, TMSB15B, HCRTR2, PINK1, NODAL, VAMP2, GRN, ITK, MEFV, GATA3, CNTNAP1, TRAF2, CNTNAP2, PNPLA8, GZMA, ULK2, SRGAP2, CCDC13, DNM1L, RSAD2, UFD1, ME1, KRTAP13-2, TLR9, OFD1, HCK, SULT1E1, IQGAP1, NR3C1, EP300, ATP5PO, NOP58, DEAF1, IGBP1, CATSPER3, PRKAA1, PSMD11, MAP2, ATP2C2, RAB11FIP1, ENTPD2, THRA, SESN1, CD24, GNAT2, NMUR2, CAMTA1, SC5D, SPINK5, BIRC5, PSMA5, AIPL1, INPP5E, RGMA, MRPL32, EPHA1, WIPF1, CIART, DEFB1, LRRK2, SKIL, SH3PXD2A, BCAR1, AQP4, MCOLN3, MRPL17, CARMIL1, CREB3, PSMB10, ITGA3, IFIT2, SFMBT1, PRKD3, NEK7, EIF2A, HYAL2, CCL3, HNRNPC, BICD1, MAP7D1, MAPT, TIPE3, RNH1, TNF, GK, LRRC72, UQCR10, DUSP1, THOC6, LDLR, MMACHC, MITD1, PPP1R3G, SORBS2, NMB, MRPL47, WNT3A, MAP3K9, GOT1, EPB41L5, UST, NRARP, REG1A, OR5V1, FAM111A, LGALS3, PIGP, FGF10, PDPN, DEFB126, ATP6V1E1, MTHFD1L, PDE11A, FZD7, HS3ST3A1, ADAR, ARHGEF9, ADRB1, SHROOM2, VPS33A, ANGPT4, CDC6, GAP43, KCNH4, ECD, TMEM150C, KRTAP7-1, FATE1, PRSS2, SEMA6C, DNAJB6, RHBDF2, SBF1, NKX2-5, GRXCR1, PKD2, FAM13B, NAPA, BICDL1, DNM2, CACNB4, VAPA, DKK1, OAZ1, PPEF2, SEC23A
Column: pone.0200003.s006.txt--Unnamed_558

Genes (279): SPACA3, CNMD, PGLYRP4, ARSJ, ASPM, CUTC, HGF, KLF7, EPS8, NTRK3, HIVEP1, ITPR1, SNAI2, KCNC4, DAP, NRXN2, PKD2L2, GALNT17, GAMT, ZFP57, TTBK1, PLSCR1, TTC28, ZSWIM6, IRAK3, GALK1, SDK1, SLC25A25, IL12B, ARMCX3, ITGA10, MYOC, NECTIN2, IDS, A2ML1, CP, KCNK3, PRKCD, HSD3B1, PSMA6, KIF21A, RUNX2, DCTPP1, NKX6-1, ACSL6, SCAF8, BMPR2, MAP4K2, DDIT3, SYT10, F2RL1, PKN1, SCG2, KRT6A, HOPX, TBCA, NAGPA, NFIA, BRCA1, ACTN2, ARRB1, NPY5R, KITLG, PPM1A, VHL, FSCN1, IL6, STAT3, MYOCD, PTPRM, MRPL52, PRM1, KCNG2, SMARCB1, BCAP31, TH, ZNF750, DCXR, RAB11B, SON, RDH12, AVIL, GATA3, HNRNPD, ACAT1, DUSP9, LILRB3, TLR3, PJA1, BLM, THOC7, RNF10, ABCG2, CLCNKA, ADCYAP1, WNT6, AAAS, DLG1, CDC6, UNCX, RAPGEF3, BHMT, LIME1, MAK, PSMD14, ARFGEF3, SERPINC1, H2BC26, DMRT2, SIVA1, SARM1, E2F7, HYDIN, L1TD1, CXCR5, HDAC5, FBXL3, MST1, GDF5, RPS27A, ANAPC11, TAF5, NMBR, EXOSC2, UXS1, DDX20, TNN, ARL13B, PDCL3, P4HB, OR51Q1, LTC4S, LTK, CAMLG, ATP5MG, MAGI2, NOX5, OVCH1, PAX1, ZC3HC1, PIK3R2, POPDC1, TNFAIP1, APEX1, PLK3, GAL, IZUMO3, ATOX1, SCNN1B, TBCK, CX3CL1, CLCN3, DLGAP1, COMT, BIRC5, NUDT19, TPCN1, GP1BA, PTPRZ1, RPL21, WBP2, AP3S2, SEMA6C, RELA, ITGB1BP1, CYP11A1, PPP2R2B, ACD, PLS3, MIF, NUAK1, MVD, APBB1, DPP4, PPM1B, H3C8, INHA, PCM1, DHRS2, NIPAL2, BCL2L1, F5, TUBA4A, SOCS6, KRT10, ZNF185, CDKN2A, TGFB2, PTPN2, RASGRF2, LGALS1, UQCC1, DNM2, MAPK11, SPI1, CLRN1, PLET1, CHCHD1, STAR, PPIL2, POMT2, TBC1D19, SKIC8, CTDP1, NEK1, CDH1, TAF7L, BLOC1S6, MICU1, ABCB5, RPL14, MNS1, ANGPTL8, CLDN4, RAC1, ARFGEF1, NRBP2, GPR149, HSD3B2, CELF1, LNPEP, NR2E3, ARHGEF2, NKX2-2, NCS1, PIAS4, EXOSC3, UGT2B17, DNAAF4, OR5K3, PTGER2, NFATC3, CD274, CD9, GABRB3, SIRT2, ACKR3, HCN1, POLD3, TNF, NMUR1, SLC8B1, GAP43, PLD1, GATA2, KDM3A, IRF7, LIPC, CD300A, HIF1A, OSM, MAPK9, GABRQ, GNB1, BAG4, MTA1, DEFB127, MAP3K5, TRIM29, TNFRSF18, RBM10, ZMAT4, RPS27, SRRM2, ZZZ3, FIS1, RIPK1, CLGN, FRK, CDKN2D, ATP2B2, POLR2E, ARF4, IRF1, CHAF1A, AVPR1A, FEZF2, CD1E, TBC1D25
Column: pone.0200003.s006.txt--Unnamed_559

Paper: PMC6049916 (part 109 of 145)
